Gene lists read by software from the paper's tables and supplementary files (Rummagene). Names were converted to human gene symbols, whatever the organism studied; row order is not kept.

Genes (32): BCL11A BTK CAMP CD19 CD22 CD37 CD79A CD79B CXCR4 DOCK8 E2F2 ELANE FFAR2 IKZF3 IRF4 IRF8 LY6D MPO MS4A1 MYB MZB1 NCKAP1L PIK3CD RASGRP1 RHOH SPIB STAP1 TNFRSF13B TNFRSF13C TNFRSF17 VPREB3 WDFY4
Column: bt-05-02-175-s001.pdf-0-Gene_symbol

Genes (18): BTK CAMP CD19 CFL1 CXCR4 FFAR2 H2AX IKZF3 IRF4 ISG20 LY6D MPO MYB PIK3CD RASGRP1 RTKN2 SPIB UBD
Column: bt-05-02-175-s001.pdf-1-Gene_symbol

Paper: PMC11438608
